Paper: PMC8181401
Gene lists read by software from the paper's tables and supplementary files (Rummagene). Names were converted to human gene symbols, whatever the organism studied; row order is not kept.

Column: fgene-12-654657.nxml--Gene_pair1
Caption: of the training and validation cohort are summarized in Table 1. As showing in **Table 2**  Information on the 22 immune-related gene pairs and the coefficient in HNSCCSTC1VEGFCHBEGFNAMPTDKK1IRF7STC2CXCL9VCAM1CD79ANR4A2NR1H3IL24GHRDEFB1CCL5PDGFRACD247
Genes (13): FABP4 OASL HLA-DOB WNT5A CD1A DEFB1 THBS1 APOD LTB4R SPINK5 DKK1 STC2 CXCL1

Column: fgene-12-654657.nxml--Gene_pair2
Genes (18): PDGFRA NAMPT STC1 HBEGF GHR CD79A STC2 NR4A2 NR1H3 CXCL9 DKK1 IRF7 VCAM1 CCL5 CD247 VEGFC IL24 DEFB1
